Paper: PMC9011995
Gene lists read by software from the paper's tables and supplementary files (Rummagene). Names were converted to human gene symbols, whatever the organism studied; row order is not kept.

Column: 12916_2022_2359_MOESM2_ESM.xlsx-Sheet1-Unnamed_4
Caption: in endometrial tissue of women with endometriosis compared to controls. This panel consisted of 4**2**  Additional file 2: Table S2. CyTOF panels used in the study. Left: broad panel, right: focused panel
Genes (14): CD27, CD80, ESR2, CD36, CD38, TIGIT, CD7, HAVCR2, ICOS, PGR, VEGFA, IL7R, ESR1, CD69

Column: 12916_2022_2359_MOESM2_ESM.xlsx-Sheet1-Unnamed_8
Genes (11): CD36, CD14, MRC1, CD163, CD4, NCAM1, IL3RA, SIGLEC1, CEACAM8, PTPRC, FCGR1A

Column: 12916_2022_2359_MOESM2_ESM.xlsx-Sheet1-Unnamed_11
Genes (23): TGM2, APOE, CD40, LRP1, CD83, FCGR1A, TLR2, HLA-DPB1, IL1R2, TLR4, NRP2, CX3CR1, PGR, CD86, CD4, LGR5, CD44, IL1R1, NR3C1, SIGLEC1, CD80, MRC1, CD36
